Paper: PMC12316087
Source: Rummagene, which extracts columns of genes from supplementary tables. Genes are given as human symbols even where the study used another organism, and not in the table's order.

Column: FSB2-35-e21939-s009.xlsx-Sheet1-C2-SF_acute
Genes (26): AIFM1, ASPH, COL6A1, COLGALT1, CRELD2, CRTAC1, DCAF6, DDB1, DHCR7, ERO1A, GANAB, HSP90B1, HSPA1B, HSPA5, HSPA6, HSPA8, HYOU1, P4HB, PDIA3, PDIA6, PHGDH, SERPINA12, TUBB4B, TXNDC5, UGGT1, USP11

Column: FSB2-35-e21939-s009.xlsx-Sheet1-C2-SF_stable
Genes (5): BASP1, CRELD2, GSTM3, HSPA5, TXNDC5

Column: FSB2-35-e21939-s009.xlsx-Sheet1-FS-C2_stable
Genes (5): CRELD2, EIF4A1, GSTM3, RMDN1, TXNDC5
